Paper: PMC4237879
Source: Rummagene, which extracts columns of genes from supplementary tables. Genes are given as human symbols even where the study used another organism, and not in the table's order.

Column: s13045-014-0052-x.nxml--CNV
Caption: tumors/cells treated with sunitinib were: RET amplification, PTEN loss, EGFR and KRAS amplification (Table **2**)  Annotation of aberrant genes relevant to sunitinib sensitivityHGNCRETKRASEGFRPTENSNVAKT1
Genes (5): AKT1, EGFR, KRAS, PTEN, RET
